Gene lists read by software from the paper's tables and supplementary files (Rummagene). Names were converted to human gene symbols, whatever the organism studied; row order is not kept.

Genes (106): ACTA2, ACTB, ACTBL2, ACTN1, ACTN4, AHSG, ANP32A, ANP32B, BASP1, C1QBP, CALM1, CALR, CANX, CAPN2, CLTC, CLTCL1, COPB2, COPG1, DDB1, DHX9, EFTUD2, ENO1, ERO1A, FLNA, FLNB, H1-0, H1-2, H1-5, H2AZ2, H2BC21, H3C15, H4C1, HDGF, HNRNPA1, HNRNPA2B1, HNRNPA3, HNRNPCL1, HNRNPR, HNRNPU, HSP90AA1, HSP90AB1, HSP90B1, HSPA5, HSPA8, HSPA9, IQGAP1, KPNB1, LMNA, LRPPRC, MACROH2A1, MCM2, MCM3, MCM6, MRPL39, MYBBP1A, MYH9, NPM1, NUCLEOLIN, P4HB, PABPC3, PABPC4, PCNA, PDIA4, PDIA6, PPM1G, PRKCSH, PRKDC, PRMT1, PRPF8, PSMA2, PSMA5, PSMA7, PSMD13, PSMD6, PTMA, RPL5, RPL6, RPL7, RPS9, SET, SF3B3, SFN, SPTAN1, SRSF7, SSB, SUB1, SYNCRIP, TOP1, TPM1, TPM2, TPM3, TPM4, TRIM21, TUBA1C, TUBB4B, UBA1, VCP, VIM, XRCC5, XRCC6, YBX3, YWHAB, YWHAE, YWHAG, YWHAQ, YWHAZ
Column: 12014_2020_Article_9298.nxml--Gene
Caption: From fractions eluted with **1**  Proteins identified from DS-affinity enrichment of HEp-2 cell extractHIST1H4AHIST2H2BEH1-2H2AFYH1-5H1F0H2AFVHIST2H3ATOP1SETTRIM21SSBANP32BPRMT1DDB1NPM1KPNB1PTMAHDGFENO1MYBBP1AYBX3YWHAEYWHAZYWHAGYWHAQYWHABSFNPCNAXRCC6XRCC5PRKDCMCM6MCM2MCM3RPL6RPS9RPL7RPL5MRPL39PABP4PABP3NCLANP32ADHX9HNRNPCL1HNRNPUHNRNPA3SYNCRIPHNRNPA1HNRNPRHNRNPA2B1C1QBPSUB1PRPF8EFTUD2SF3B3SFRS7VIMIQGAP1CLTCCLTCL1HSPA8HSPA5HSPA9HSP90AA1HSP90AB1HSP90B1HSP90AA2PCALRP4HBPDIA6PDIA4VCPCALM1LRPPRCCANXERO1AAHSGCOPG1COPB2CAPN2PRKCSHPPM1GUBA1PSMA7PSMA2PSMA5PSMD6PSMD13FLNAFLNBLMNAACTN1ACTN4ACTA2ACTBACTBL2SPTAN1MYH9TPM4TPM1TPM3TPM2BASP1TUBA1CTUBB4B

Paper: PMC7507713
